Paper: PMC6975549 (part 8 of 11)
Gene lists read by software from the paper's tables and supplementary files (Rummagene). Names were converted to human gene symbols, whatever the organism studied; row order is not kept.

Column: pcbi.1007607.s008.xlsx-lapatinib-Unnamed_0
Genes (421): RRAD, SPAG6, SPRR1A, PCDHB5, ATP8B1, FN1, TMEM185B, HPD, FAM20C, NKAIN2, IER3, HLA-DRB5, LUM, DUOX2, MYL9, DNM1, BANK1, ARMCX2, IL13RA2, MSX1, NICOL1, FAM184A, MAPT, A2ML1, CHI3L1, TSPAN7, DHRS2, SCD5, APOD, NAP1L2, GGH, HLA-E, CLIC3, CST2, CEL, OTUD1, ZNF404, TCEA3, GASK1A, PCSK1N, S100A9, MDFIC, IGFBP2, PTGES, AMBP, MPP1, NPTX2, RORA, ZNF93, FBLN2, LRP2, KRT13, HLA-DQA1, FGFBP1, GPRC5C, CYP4F11, QPCT, NALF1, DSC2, CMTM7, FCRL5, LTBP2, SERPINA1, ALDH3A1, FLRT3, SLC16A4, SYT9, ARMCX1, AKR1C3, ALDH2, CR2, EFEMP1, CYBA, DLL3, KRTDAP, RNF175, PCP4, TUB, PALLD, KHDRBS3, RAB34, AOC1, ACTG2, F13A1, C5orf46, LTF, MAP1A, MFSD2A, PAQR8, CACNG7, IGFBP5, BPIFA1, DRC8, SV2B, PSAT1, EPN3, BMP7, NLGN3, PNOC, LOXL4, NDN, SFTPD, HOXA7, RORC, BRINP2, GALM, MSI1, FGF2, SFRP5, MFSD6L, KRT6C, CNN3, TPSAB1, PEG10, EPHB1, GPR37, PHYHD1, TWIST1, TUBB2A, TFF1, UCHL1, CD96, RBP5, CYP24A1, MARCO, NDRG4, TIMP4, RNF182, MT1F, DUSP5, STAR, TF, GSC, VAMP5, FAM133A, CRISP3, ZIC5, TMSB15A, APLN, FGL1, HAPLN1, PMP22, CDHR5, MAB21L4, GRIK2, IFI27, EVA1C, FBXO32, CITED1, HES5, SELENOM, C16orf89, HLA-DPA1, ELAVL4, GLB1L2, SLC30A1, FABP4, FAM20A, PLEKHB1, NTRK2, RFLNA, DMD, PIK3CG, TMPRSS5, PRR15L, SOX21, FXYD5, SLC25A18, VIM, CMTM5, ITPKA, UGT8, LRRTM3, LILRA5, GRIA2, BEX1, H1-2, CCK, CA10, SLC1A2, KRT19, EGLN3, FEZF1, ASPHD1, SQOR, NAT1, MSX2, DNAJC12, DRC9, SMAD1, FUCA2, C12orf75, TOX, HOXB2, GRIA1, CA9, SPRR1B, PLAU, CXCL8, CTTNBP2, PRSS16, EDARADD, CEACAM7, ANTXR2, RHCG, SOSTDC1, CLDN1, DHRS3, PAPSS2, WWC3, ISL1, GALNT13, RND2, BEX2, GP2, ITGA1, HEY1, TCF12, DPT, PLEKHS1, MYCN, CXCL9, MTCL1, STMN2, SCUBE2, NKX2-3, SIPA1L2, NETO2, RBMS1, CTHRC1, CCL20, GPM6A, MLLT11, MUC13, FAIM2, CADM2, SCGB2A2, JUN, CLU, SCGB3A2, PTHLH, EPB41L2, S100A4, IL7R, RIPPLY3, LGMN, CHGA, MPDZ, AKR1B10, MYOF, ANXA13, ERVMER34-1, EFS, RRAGD, UPK1B, TENT5B, CRABP1, IFI44L, PLIN2, GALNT17, YBX3, FANK1, CDKN2A, KCND2, SCGB1A1, FABP7, RGS2, ARHGAP24, ATCAY, WFDC2, ABCC5, PSMD5, GTSF1, DNER, POMC, GGT6, OLFM4, REG1A, CLDN3, GJB2, LY96, SPRR2A, GRB7, LYPD1, TGFBI, CFH, COL12A1, HOXD13, CMBL, EMX2, RHBDL2, MAP2, AGPAT4, ANKRD30A, SLITRK2, TACSTD2, NNAT, CD40, HSD17B3, THRSP, MUC1, MUC6, MT2A, SCG2, RARRES2, CD70, TENM2, SLC35G2, LMO2, AZGP1, CLC, GATA4, GDF15, SHD, KLHDC9, PSD3, FGR, EXOC3L2, PGC, GAL, MLLT3, ADGRL2, KRT15, NTS, KLK5, DMRT3, TMEM163, RADX, MLPH, TSC22D3, SLC38A3, SPRR3, GATA3, ANKRD35, GOLGA8A, ANXA3, IPCEF1, KCNMA1, NAV3, SCNN1A, PTH1R, IRX2, NPR3, CTNND2, GREM1, PLPP4, KLK4, IFI6, PITX2, CCDC160, SYTL2, CPVL, REG3A, LTB, CDCA7, TBX1, TACC1, LAPTM5, THBS1, ANKRD1, MT3, CD38, MTSS1, BATF, GRB14, SERPINA5, SYBU, S100A11, SERPINB3, LPXN, MMP9, THBD, ARHGAP22, GABRA3, TM4SF4, IRX3, DUSP2, F2RL2, IRX5, PTPRM, HMGCS2, SLC8A2, BCAN, CDO1, CAV1, KRT6A, APOH, STEAP1B, SLPI, GLDC, SIX2, CPXM2, DES, NCAM1, KCNS3, PRSS23, PPP2R2C, CPNE8, KLHDC7A, PLAC1, IFITM3, PRLR, ST6GAL2, C7, AK4, MGP, KRTCAP3, SH3BGRL, CPB1, TFF2, FGF1, NEURL1, STEAP1, TRIP6, KDM5D, SLC7A3, CCL21, CXCL10, SCARA3, FOXD2, UBE2E3

Column: pcbi.1007607.s008.xlsx-bleomycin-Unnamed_0
Genes (909): NAT1, BASP1, DPP4, ZNF467, PLPP2, NFIA, DNAH5, TMEM200B, JUN, KCNQ2, GRIA4, AEBP1, CFAP90, EEF1A2, PLPP3, CA4, DIPK1A, CA9, CXCR6, TRIB3, DIRAS3, CNTN1, FAXC, SELENOM, MKRN3, VSTM2L, JCHAIN, LRRN1, TONSL, ADCY8, H2BC26, SPINK2, DKK4, CDH1, SESN1, PLEKHB1, HPCA, ABAT, TGM1, ARL14, SERPIND1, NAV3, BMP2, ZNF683, RGCC, BNC1, ZNRF2, NAT2, CLDN16, TAC1, SRM, PRTFDC1, COLEC11, SDCBP2, CCDC184, TSC22D3, FILIP1L, GATM, NRCAM, HAPLN1, DRC11, LMO7, H2AC13, DGKB, ISG20, MAGEA1, SCNN1A, FOSL1, TUBA4A, SCEL, PHKA1, SCG5, ABCA12, TASOR2, KRT13, PLA2G5, IER3, COL1A2, CAPN13, LRRC3B, CXCL13, KCNAB1, FHOD3, CCL13, CDH4, SHISAL1, WLS, HTRA1, MYEF2, TBX1, VSIG2, NALF2, NTNG2, ELAPOR2, RTL8C, ASPA, GPAM, SPINK1, TF, PAQR6, PCLO, NSG1, SOWAHC, CPXM2, SUSD2, CUX2, GTSF1, MYC, GABRB3, SNX20, GDPD2, CLDN8, AMPH, FUCA1, ZNF763, DCBLD2, GFAP, IL20RA, RFFL, NAP1L2, PID1, S100A4, P2RY12, TTC39A, TANC2, MYO10, NPM3, RASSF4, ZNF486, SHC2, AKAP6, PITPNM3, NOG, CNN3, ECHDC1, CADPS2, S100P, SLC12A8, MICAL2, WNT7A, CRYM, SALL4, UTY, WNT2, TFPI2, SEPTIN3, TFF2, MMRN1, EVI2A, KCNJ10, ASRGL1, KISS1, MREG, GLMP, PROSER2, CLC, DNAH2, ESR1, VEPH1, ERRFI1, DNAJC12, GALNT16, LARGE2, S1PR3, HSPH1, LRRC17, DBP, FGB, TSACC, COL11A1, FABP4, GLCE, MYH11, CKMT2, KNDC1, TNFRSF18, RCAN1, MGMT, MFSD12, CHST6, HES5, SYTL2, DUSP26, KCNE3, STRBP, NUPR1, CYP1B1, PLPP4, MICU3, CSRNP3, LPL, RAB41, KHDRBS3, BAIAP3, RBP7, HS6ST2, SLPI, SYNM, IRX2, FOXF1, DDIT4L, ERAP2, PRR15, CTNND2, PLVAP, NRG3, C1QL1, DOCK11, PIEZO2, PLLP, GPM6A, EPHA1, IER5L, TNR, LRRC46, ZCCHC24, FGD6, CCL28, PDK1, PHKA2, SCGB2A1, S100A9, FOXG1, EPHA4, TRIM17, IL17D, CIMIP2C, H4C3, TCN1, FRMD5, ZC2HC1A, CD2BP2, CRYAB, ADGRB2, CPE, TMEM59L, CYP27C1, KIF1A, UPK1B, HCAR1, SPTSSB, PTCH2, EMID1, MYEOV, GZMM, PAPSS2, TFAP2B, HTRA3, CACNG4, LY6G6C, IGF1, ALCAM, PITX1, CRACR2B, GPX1, TIGAR, KIAA1549L, MMP1, KCP, PRSS21, SLITRK6, RENBP, FGFBP2, EVA1A, CALML3, GSDME, ENHO, TREM2, SFTPB, CACNA1A, HLA-DRA, CHST4, CHI3L1, TNFAIP3, NGF, KIFAP3, SOX21, HRCT1, PCYT1B, STC2, GSTO1, FAM110B, SLC7A11, TMPRSS5, SLC1A2, GBP2, TRIM9, SESN3, MUC15, TRPM8, TFAP2C, DYNLRB2, EPHA7, SMOC1, RRM2, CD8B, YOD1, ALDH1A2, KCNJ16, KLK12, ARHGDIG, SP8, BCHE, SUCNR1, LUM, GALNT6, BBOX1, PRCP, PXDN, CTTNBP2, GULP1, SLC14A1, CXXC5, SECISBP2, RFTN2, C4BPA, CYP11A1, ARHGAP36, MYOM2, CD55, UBE2E3, CCT6B, ATP11A, HOXD1, CLDN2, DIPK1C, MPP2, RAB11FIP1, ADGRD1, CENPV, EPS8L1, DOCK3, LTBP1, PLA2G1B, GREM1, RGS16, ARC, MOXD1, NAPSA, MROH6, WNT4, SYT4, TENM4, PLIN2, APOD, GABRA3, GALNT9, ELK3, CSTA, ETNPPL, SERPINB7, C1QC, GABRG2, KLRB1, CRLF1, MFSD6, SLC6A1, ROR2, IL13RA2, TMIE, OTUD1, P2RX7, ARHGAP32, CACNG6, FAM20A, SLC22A3, COL28A1, REPS2, GOLGA8A, SLC38A3, PLXNA2, MAFB, CLDN18, LMO3, SEMA3B, KL, TDRD7, NXPH1, PTPRH, SULT1B1, ST6GALNAC2, VSIG1, ECHDC3, TMEM198, AKAP3, KYNU, PFKM, KCNN4, KRT5, POU5F1, PDLIM4, RFX5, OPCML, ADCY7, TTYH1, ACTL10, CDCA7L, BRI3, RGS7, HLA-DRB5, OLFML1, PTK7, LEPR, LGALS2, LHFPL6, CYP2B6, KRTDAP, MUC1, IL33, ENTPD3, FKBP1A, STAMBPL1, PLS1, RPS4Y1, SKAP2, TTC32, TGFBI, PSIP1, TNNT1, GPR157, KLHL14, CXCR4, BMP4, STEAP4, GPR87, FAM3D, TOX, ANO9, LRP12, DEGS2, CYP4F11, GPX7, ASPHD1, AGT, LTB, SPINT2, NME3, CAVIN2, TMEM171, NEFH, NALF1, HMGN5, VEGFC, ADORA1, EDIL3, NEURL1B, TIMP1, ADRA1B, SCGB2A2, CXCL6, TDRP, RAET1L, ENPP2, BCL11B, PHLDA3, UBE2C, LMX1B, ADGRF5, AZGP1, GBP4, HLA-C, LIPT2, SULT1E1, CARD11, COL3A1, MT1F, MLXIPL, BFSP1, MTCL1, PTGS2, WIF1, OLFM1, ROBO1, GSTP1, ID1, PDIA3, MORN5, CIMIP1, PTPRU, THRSP, SOD3, CCL19, ALDH1A1, ADAMDEC1, CYP2C8, STUM, TRIB2, CD1E, GPX3, CCDC8, NMB, LY96, EXTL1, CYB5A, COL11A2, CSRP2, CLIC3, GLIPR1, CALML5, HOXD8, ANXA3, THBS2, AMPD3, STOM, TNFSF13B, FOLR1, CA8, CHODL, KCNJ15, CCL8, PTER, NELL2, FAAH2, LIPM, EMB, MEOX1, COL2A1, REG1A, SPAG4, PLAC8, TNFSF9, SBSPON, HSD17B8, GNAO1, GAL, BEX5, ZFP82, CLEC2L, SH3GL2, PPARG, CTSE, SPP1, FLRT3, NCCRP1, ADGRF4, VTCN1, TM4SF20, COL4A2, TIAM2, DNASE2B, PRKAR2B, PPL, FUT2, TP53I3, RUNDC3A, TMEM130, STS, PF4, KANK1, FUCA2, SERPINB1, PLA2G4A, CD68, TSPAN1, TCEA3, SLIT2, HYCC1, SIX1, GPRC5A, FAM131C, OAF, THBD, F12, PYCARD, SSTR1, TSPAN11, ICAM3, IGFBP3, STK26, C6, RAB27B, SPRR1A, MUC2, SLC25A48, EIF5AL1, ITM2A, EPHA3, GLDC, BRINP2, RARRES2, PRSS3, EVA1B, HGD, CRTAC1, CTSB, TCEAL5, SMC4, SPON2, SEPTIN5, PPP1R14A, EPN3, FERMT3, AGR3, FAM162B, SERPINA1, EHF, BPIFA1, CFAP141, PCDHB10, MAP3K5, BRINP1, BPIFB1, PI3, CYSRT1, MUCL1, ALDH3B2, LRRC32, SULF2, PRSS1, AQP4, SORL1, MMP13, PLEKHS1, SLC28A3, FUT6, SLC16A8, GOLT1A, PIGT, SAMD5, DERL3, ZBED2, ADCYAP1R1, SACK1F, C4BPB, FAT1, CEACAM6, MYH7, QSOX1, UGT2B7, MAP1A, GLB1L2, CLCN4, ROBO2, SORCS2, AKR1C2, CDHR2, GPNMB, LARGE1, PCDH17, SLC27A2, BANK1, PDPN, RASAL1, FBXL16, IGSF6, CD14, CEP15, VGF, ERICH5, ROS1, RASGEF1A, ACOX2, DPY19L2, SIX2, SEMA5A, OBP2B, SAMD13, CDKN2A, GRPR, BHLHE40, PIP, GHR, AKR1B10, CPPED1, LARP6, S100A2, CPB1, KLK8, PREX1, DHRS2, PRRX1, HSPA4L, TMEM200A, TFF1, ADGRA1, ANXA4, PVALB, PRRT4, PLEKHO1, SHISA2, PTGR1, LRP2, HBQ1, C6orf52, HHEX, RAB3C, IGF2BP1, DES, TOP6BL, XYLT1, ADH1C, LRG1, CACNA2D3, AK3, LY6D, GSTA2, GABRE, IGFL1, CAAP1, MPDZ, CAMP, PTPRZ1, TNFRSF11B, TPX2, PLPP1, WT1, EFNA5, CLU, HPGD, KBTBD12, TTYH2, GDF15, CXCL9, PTGDS, UBE2L6, KCNK15, SFRP5, SNCA, FAM171A1, SERPINB5, GNA14, MAP1B, NTN1, CAPN9, KDR, PTP4A3, CXCL1, SNCB, MXRA7, PNP, ADGRF1, HRK, ERMP1, UPK3A, REC8, SIX3, GALNT14, SLC7A5, C12orf56, MCEMP1, TNIK, F3, CT83, ADM2, SOX8, SPAG6, INPP1, BIRC3, PGM5, ARL9, GABBR2, MAMLD1, SHC3, TMCC2, COCH, TMEM190, SLC66A3, BACE2, TFF3, ASS1, KCNK2, CCDC160, OASL, PLCXD3, RSAD2, GP2, TCEAL8, FAM149A, AQP5, PCDHB4, PLAU, MMP10, PNOC, SORCS1, RTL5, SLC27A6, PPM1J, PGAP4, ARMCX3, SLC26A3, MYBL1, NECTIN3, IFITM10, AK4, OVGP1, IL24, CLIC6, LYPD1, CD302, AADAC, COL14A1, OLIG2, ATP1B2, TNNI3, LCK, IL17RB, FLOT1, ACTA2, NUP62CL, PTGER1, ELL2, SH3BGRL, FAS, PNMA2, SOCS2, PSD2, GJA1, CCL2, SPINK5, CDO1, GGT5, ITGB6, PWWP3B, TBX21, GAP43, PPP3CA, ADHFE1, P2RX6, BCL2L10, EMP1, TNFAIP6, CDKN2C, SEZ6L, NQO2, NID2, MMP9, RASEF, COL6A3, IL18R1, RBM24, LEF1, GALNT13, FAM133A, CAMK2N1, CREB3L3, SERPINB6, TPM2, CTSK, H2AC11, PCSK5, TNFSF11, MDK, DQX1, TMEM252, STEAP1, CD9, EGFLAM, PKIB, ADAM23, CAPN8, ISM1, IGF2BP2, COMP, SLC35G2, SFRP2, ABCC4, CCT6A, PTPN14, ZNF423, ANKRD37, PDIA5, CYTL1, CAMK2N2, TMEM156, H2BC12, NEXMIF, GPR19, ZNF823, SDC2, RARRES1, TMEM270, RPL22L1, FMOD, ADSS1, ASMTL, GPR158, ZG16B, PRSS12, HERC5, LCP1, IGF2, MTHFD2, SLC35E3, MACIR, MAGEA4, TM4SF4, MAGED1, DIO1, ULK2, SLFN11, MSC, ETHE1, FAM43B, FZD8, BRINP3, LAMA4, DUSP5, PTBP3, BAMBI, GATA3, PAEP, FRRS1, SAMD9, ALDH1L2, ATRNL1, SPRR2A, MGST2, ERP27, CFAP300

Column: pcbi.1007607.s008.xlsx-paclitaxel-Unnamed_0
Genes (448): ACSL5, CAMKV, KIF5A, CDK5R2, PRRX2, RND2, EDIL3, NMB, SALL4, METRNL, ZNF560, CLDN3, PEG10, PCLO, AGMO, FBN3, GNA15, IGLL5, SFTPA2, SLC16A11, BHLHE22, SPON2, RASSF4, OLIG2, MAGEA1, LRRN3, CDX1, FHL1, ASTN2, PLN, CD200, LIX1, FAM133A, TNFAIP6, BCAS1, SPX, RAC3, CSRNP3, MSLN, DSG2, ADCY4, ACER2, NQO1, C3, DNER, MYT1, ALOX5AP, MME, MYH7, COL22A1, MCHR1, MUC13, P2RY13, SUSD1, SH3GL2, H1-3, AQP9, NLRP2, SCG2, MICAL1, ST6GALNAC5, MAMLD1, ADAM12, RAMP1, COL1A2, IRX3, POPDC3, HOMER1, MEIS2, ID4, ANK3, PCDH9, LGI4, SLC16A4, SIX1, HSD17B2, SERPINA5, MAPK8IP1, PRELP, PRSS1, MNX1, FGA, PLCG2, NEFH, ADCY3, NEU4, NKG7, NKAIN2, NRGN, ARMH1, SAMD5, LDLR, BST2, TFAP2B, LCP1, S100A9, PRDX1, SPINT2, EEF1A2, CP, ITM2A, SNX7, TM4SF1, COL6A3, UST, ID2, MAP2, ADGRA1, POU5F1, SNCA, BANK1, KHDRBS3, SCNN1G, ARHGEF19, PTAFR, OLFM1, DUSP6, PAMR1, CSRP2, DNAJC6, STAC2, LILRB4, PAIP1, CT83, SLC6A1, TFPI2, RORA, KIAA1549L, LAMP5, SLC22A3, CFL2, DDN, GSTA2, PTGER2, DLL3, PLEKHG1, RORB, SYCP2, GALNT9, GPR160, TMEM121B, P4HA2, POSTN, CYRIA, REG4, CHLSN, BEX2, SC5D, MFAP2, AQP1, SLITRK6, AGR2, C12orf75, TACSTD2, GTSF1, MT1G, SFN, SCN4B, THBS4, CD68, SLC5A1, DPP4, FABP4, POMC, LYPD1, CACNA1B, RAB34, MAP7D2, CXCL10, IER3, DRC9, AKR1C2, CDC42BPG, REG3A, SLN, IGF2BP3, LGALS1, COXFA4L3, PTN, SCARA5, CALML3, AKR1C1, S100P, APLN, GCA, DEFB1, ALDH1A1, ENKUR, CITED1, ADGRL3, JARID2, DNAAF3, CFI, TDRD9, TENT5B, IL13RA2, TLCD3B, AK5, BCAN, DPT, AOC1, QPRT, CXCL13, CYSTM1, DOK5, UGT2B15, TENT5A, SDC4, PNMA3, KCNMA1, PRRT4, CLEC2B, PLA2G3, CMTM7, WNT6, NCAM2, CLDN18, CAB39L, IFNG, BCL2A1, SLC30A4, NANOS3, PRR18, SULT1E1, SPRR1A, MMP7, EIF1AY, RPS4Y1, GOLGA8A, KRT19, RNF130, RASSF6, BAMBI, MT1F, SPINK2, RHCE, BMP2, TFR2, PRDM8, FOXF2, BRINP2, TTR, TRO, RTP4, CDO1, SMOC1, ECHDC3, APOBEC3G, BARX1, CHST8, NOVA1, TSPAN8, HDAC1, DNASE2B, SLURP1, NETO2, C6orf141, LGALS2, PLAAT4, COL4A6, GASK1A, DIRAS3, CUX2, MNDA, ABO, CABCOCO1, GLI3, C1orf115, MKRN3, TMEM47, NRN1, SCGB2A2, CARTPT, SCGB3A2, CDHR1, SLITRK2, LIN7A, ANTXR2, TLCD4, HLA-C, NDNF, CHI3L1, TCEA3, PAK3, MT3, TUBB6, CCL21, TUBB2B, PSTPIP2, GRP, SRMS, DOCK10, KRT7, GPR15LG, SLC35F1, G0S2, CA9, CCK, NECAB2, STOM, SLC30A2, RAB39B, SYTL2, PENK, GGH, EPB41L2, PADI2, KLRF1, SMAD1, EPHA4, ORM2, PMEPA1, FN1, HOXD9, TMEM92, LY6G6C, SH3BGR, ZNF701, THRSP, GBP5, RAB20, SAMD13, QPCT, TMT1B, CSTA, ENPP3, FOXF1, GCHFR, AOC3, SELL, TLR8, PYGL, ERG, CELF3, CDA, ALCAM, SACK1E, CAV1, ACY3, SGIP1, ACP6, SPRR3, IGFBP6, CEACAM7, APOH, GLI2, ARHGAP36, RCOR2, TRPM4, GHR, BCL7A, SCUBE2, SMPD3, ZDHHC2, HEPACAM, TBX3, MPZ, AGT, DES, CCNI2, GLDC, CCNO, APOL3, ID1, ATP1B2, STMN2, TIMP1, CAPSL, SFRP2, EPSTI1, REG1A, SPOCK1, BEX3, CYB5A, GSDME, DNAJC12, SLC17A4, SP8, STC2, GPM6A, B3GALNT1, NKX2-3, COLGALT2, LAMA4, ZNF682, RAB41, GALNT13, PLBD1, NLGN4X, TIAM2, ST3GAL6, PSAT1, ARHGAP28, NYAP1, APOC1, GSTP1, PCDHB2, DUSP9, TMEM45A, HLA-DRA, CLDN1, IPCEF1, SPAG4, ABCA1, FCRL5, TRPA1, TIMP3, BTNL9, SLC27A2, VSTM2L, C19orf38, VAV3, STAT4, SPNS3, SCNN1A, CFD, TNFSF10, GALNT7, CD38, KCNN3, CLDN2, LPL, PSD2, EMC10, SLC16A2, TMC4, TNFRSF10A, BTBD17, P3H2, ST6GALNAC1, B4GALNT3, LMO1, SULT1B1, FGG, HPCA, TMEM132B, VSIG4, ABCB1, SYNM, HTRA3, SOBP, CD2, CTLA4, SERPING1, FCGR2B, UGT8, OPN3, ETS2

Column: pcbi.1007607.s008.xlsx-imatinib-Unnamed_0
Genes (386): MAFG, MAPK8IP1, ASPNAT, TDRD9, GPR171, DDN, S100A10, SLC35G2, HLA-DRB5, HTRA3, FDCSP, GPX2, KCNN3, CTSE, BEX3, ELOVL4, KCNN2, ADORA2B, GSTA1, TMEM176A, DUSP8, FZD8, RERG, PHACTR3, ZNF43, EYA1, DERL3, PID1, BMP7, GREM1, STEAP2, SRARP, CTSL, ANKRD45, TES, CAV2, NEFH, COL3A1, GRIK5, COXFA4L2, NDNF, ABTB3, FAM43A, GAL3ST3, TCF15, TRIO, MYOF, RGCC, COL11A1, NLGN3, MLLT11, GZMK, MGAT5B, FABP7, H2AC6, SELP, PIK3C2B, VSTM2B, NANOS3, SLC30A1, IQGAP2, TSPAN8, SOX8, FUCA1, FREM1, TG, ID3, NLGN4X, TENT5A, MET, F3, SFTPB, PRSS23, P2RX7, GGTA1, CMTM5, LXN, TBC1D8, CCL21, MFSD6L, DUSP15, RNASE2, MGAT4C, CSF1R, PRTFDC1, TGIF1, ZNF711, GPRC5A, CYP2S1, PTGER2, CLDN16, ABCC4, CST7, NQO1, HSH2D, SCGB3A1, TGFBI, RAB34, NOVA1, NPY1R, SEMA3C, RASSF6, AMBP, PTPRH, ACKR1, FCGR2B, S100B, GALNT5, CDO1, LCN2, WASF3, GSDMC, SOBP, POU2AF1, SLC28A3, KCTD12, CTXN1, MAB21L4, SCNN1B, OTUD1, SMIM10, SLC40A1, ICAM3, MCOLN3, ZNF469, PNOC, DUSP1, GNAQ, RASD2, RGS16, COL15A1, BMPR1B, ICAM5, IGLL5, CLC, TUB, KRT6A, FGG, RNASE6, MYEOV, MSRB3, GSDME, S100P, BIN1, TMEM121B, CHI3L1, NNAT, HLA-DQA1, GCNT3, BST2, FEZ1, TMEM130, IRX1, SMPD3, P2RY1, LRRC2, DSG2, IGF2BP1, ADRA1B, RPS4Y1, EMB, CAMK2N2, GNG11, NRN1, TMEM100, SERPINB1, IGSF21, NMU, CMTM7, SELL, KCNK1, CYP2W1, PRR18, MICB, GLRB, SH3RF2, EMX2, DOCK5, EFHC2, KMO, FCN1, PLAAT5, TUBB2B, RARRES2, DMBT1, NCAN, CD69, SCG5, DMRT2, GNG4, LY6H, NTS, CD40, LGR6, TCIM, LUM, TLX1, CTSH, DUSP23, DEPTOR, TFF1, DKK1, CYTL1, SQOR, BMP2, ST6GALNAC5, SYN1, TMEM92, MANEAL, SUCNR1, CPB1, PTPRN2, TNNI3, C19orf33, ACTL8, NDRG1, GPR65, MAPK15, GRB14, NICOL1, GALNT9, FEV, PHGDH, IFI6, OMD, NTNG2, TEC, DENND2D, NQO2, TMEM98, MEGF10, KLHDC7B, HYI, CNN3, SAMSN1, S100A4, PCED1A, SCNN1G, SLITRK6, CCL24, DPP6, TMCO4, UBE2C, CFTR, DNAJC15, RASD1, EFR3B, CXCL9, CLDN5, CCNA1, NIBAN1, TPD52, MGLL, RTL8C, CHADL, KLHL6, SERPINA11, CCDC74A, IGF2BP3, VPREB3, AHCYL2, PRSS16, CSTA, ARC, PPP2R2C, DNAJC12, PDE6B, IL1R2, CFH, OSCAR, FAIM2, CLGN, CNTN1, TCF4, AEBP1, ATP13A4, CLIP3, SPOCK1, COL6A3, EPHX3, CEACAM5, ST8SIA6, SRGN, SHISA2, CD9, CD3D, RAB3D, GNAI1, JCHAIN, BCAN, LIPH, FZD2, DCXR, RETN, PAPSS2, AKR1C1, KCNN4, NR2F1, TAGLN3, DHCR7, CRABP1, IL2RA, HGD, CPXM2, PPP1R9A, SDCBP, ZNF441, EIF1AY, BAIAP2L1, MINPP1, LGALS3, SLC4A4, NDN, PCDHB5, ISLR, PRSS21, PADI2, LILRA5, TNNT1, RAB3C, GMFG, DOK4, DENND3, SCGN, GTSF1, BRINP2, QPRT, ADGRL3, SHOX2, PRKCA, PALLD, KLK3, DNM3, GJA1, NEFM, RSRC1, SLC35E3, GRP, ATL3, DDX60, CISH, GNG3, CD44, MLF1, SPATC1L, SLCO1A2, PBX4, CACNA1A, GRIK3, MGST3, MNX1, SMOC1, THY1, GPR18, INHBB, TPBG, ALDH3B2, COL8A1, IGSF9B, ZNF418, GKAP1, STAP1, NSG2, STXBP6, GSTP1, CALHM6, SH3BGRL, PLAC8, TESMIN, NEURL1, CD52, CHST8, RAB38, SH3BGR, EFHD1, DUSP26, STEAP1B, FBP1, TCEA3, CD163L1, ENKUR, SPON2, TREM1, REC8, MAGEA1, CXCL8

Column: pcbi.1007607.s008.xlsx-cisplatin-Unnamed_0
Genes (709): LRCH2, TCIM, ANO9, EPDR1, S100A4, LHFPL4, TMEM200B, CNTFR, TUSC3, CHI3L2, COL10A1, PTPRD, LAMP3, POU3F3, ANXA6, ARHGAP36, KCNB1, ANPEP, THBD, CHST1, CPA6, TTBK1, ABCB1, PCOLCE2, AKR1C2, JCHAIN, GLIPR2, CD69, ZMAT1, PDLIM4, HOPX, ENTPD3, MT1F, NPC1L1, MERTK, FRMD3, ETS2, DUSP5, PLAGL1, PRSS1, AIM2, PODNL1, RGCC, CXCL8, CUX2, LTBP2, CALML5, REG3A, MYL9, GP2, TREM1, GPRC5A, PTPRZ1, TMEM255A, EDIL3, GALNT7, CACNA2D1, COCH, LNP1, PDZD2, PCCA, ID3, LRRC3, TMEM278, STC1, GAS1, LDOC1, KIF5A, SLC1A2, OLFM4, GZMB, COXFA4L2, GHR, RAB17, VSIG1, RRAD, ABCC2, KCNJ4, PDE8B, HLA-DPA1, DKK1, TTC39A, CAMP, THNSL2, BMPR1B, SCG5, TPSG1, KIF12, TIMP2, KRT14, PLEKHG4B, RAB34, SYTL2, ZNF750, RGS20, H2BC12, SPTSSB, PLEKHO1, PPP1R3B, LYPD1, BRINP3, VWA3A, ALDH1A3, CST1, PLAA, CLTRN, ALDH2, SMOC2, CYSTM1, PRAME, PLS1, PLEKHA1, TIMP1, CD55, NAV1, IFI16, TNFAIP3, DEPTOR, ZNF600, MGP, SLC38A4, BCAN, AEBP1, SUCNR1, B3GNT6, RGS10, BARX1, COL3A1, HOMER1, PHKG1, STYK1, KISS1, ACADSB, LRRK2, FN1, LGALS1, SFTA2, SERPINB1, RGS5, ITGBL1, ZNF300, NDN, DDX25, PAWR, SORCS2, RGS7, NRG3, CBLC, SPMIP5, CCNE1, BMP7, NIPA1, IL1B, CPQ, NUDT11, TSPAN7, ST6GALNAC2, STOM, FAAP24, ZNF521, ABI3BP, GAS2, NICOL1, AQP5, FOXA2, MAOA, NTNG2, ABCA3, SPOCK3, PLA2G4C, PITPNM3, CAPG, SQOR, PCK1, DHRS2, PLA2G10, HPN, HEY1, F2RL3, ADRA2C, SLC44A2, SDCCAG8, C9orf152, PRRX2, BAMBI, NOG, TFF1, FEV, ERRFI1, EMILIN1, ICA1, NEURL1B, S100A11, NFKBIB, SRGN, LTBP1, OMG, CD2, SHROOM1, OAF, CYP2W1, FGG, MUC5B, DNER, TM4SF4, POMC, RAB36, SYCP2, SIX1, ADAMTS2, NUP62CL, UBR4, IGF2BP3, GPNMB, FABP4, SYK, SNX30, SCGB1A1, DUSP9, SLC44A5, PNOC, EVPL, TSPAN2, NME3, CCL13, PRELP, PKP1, LY6K, DHRS1, TBC1D9, GTF2IRD1, TTC39C, SERPINB3, NKD2, AGT, ANXA10, GSTA1, LMX1B, TPBG, ELOVL2, ADGRL3, SFRP5, NNAT, GPR143, RAPGEFL1, GFRA1, ENKUR, CD96, SLC5A1, RBP5, TMEM45B, CSRNP3, RETREG1, KRT23, STEAP1B, RNF128, SC5D, ORM2, C6orf15, ARMH1, RNF223, POU3F2, CFAP45, RBPMS2, EPB41L3, GSDME, NRXN2, NASP, SH3BGR, KRT13, FGF13, AKR1C4, HLA-C, DDX3Y, PHYHIP, DIRAS3, COL11A1, CRYM, MAGEA4, ULBP3, GC, BCL2L15, REN, DLX3, FOXG1, ST3GAL5, SPART, NKAIN4, FKBP1B, TACC2, HTRA3, SCUBE2, EN1, NECTIN2, GNAO1, RELN, CTSK, MT1G, GLDC, NAPRT, OLIG1, CPS1, BCO1, CALB2, ABCC4, LRRC34, GBP1, FDCSP, JPH3, CLDN9, SFRP2, CLIC6, CD44, BIRC3, DIO1, B3GALNT1, NECAB2, RGMB, MELK, BSPRY, WIF1, PI16, SLC16A4, SLC38A3, ZNF256, SLC4A4, PCDHB2, BCAS1, ASS1, PAQR6, STXBP6, NDFIP2, NPTX2, CSAG1, PROC, HGD, ABRACL, SPINK4, GFAP, FAM110B, MGMT, PGCKA1, MYBPC1, STUM, TM4SF1, ST6GALNAC5, PRKCA, GNG11, PAQR8, BMP6, SH3BP5, UGT2B17, CD9, H4C8, MYLIP, CHADL, AMER2, EPCAM, TFF2, MFAP5, TENM2, CYP2B6, HOXD10, PPP1R9A, NR2F1, NMNAT2, SLC49A3, NECTIN3, PCSK1N, CAPN6, CRYAB, LRRN3, SLC7A7, MAGEE1, SPOCK2, NLGN1, RAMP1, SERPINI1, C8orf48, ESM1, PHLDA3, RAB20, SLC16A9, STEAP4, KLK6, ORM1, LY6D, PODXL, ARHGEF19, KRT5, ILDR1, APOC1, COL6A3, RASSF4, MUC15, ECRG4, SACK1A, HSPB8, STEAP2, TSPAN15, ABCG1, TMTC1, SCGB3A2, EBF4, DNAJC12, LRRC20, GPR39, FOXE1, LPL, STMN2, DPYSL3, ARLN, KRT19, DCLK2, SPRR2A, NID2, SAMD13, LGI3, INPP4B, SOX8, VGF, RWDD2B, SLC3A1, RNF182, APP, VSIG2, UGT2A3, STK26, NALCN, RASSF7, LRRC49, ERP27, LAYN, FGR, KDM5D, CECR2, NBEA, SERPINB6, BCL11B, GALK1, PHGDH, PLA2G1B, HABP2, HPGD, C2CD4B, PCDHB5, NINJ2, CYB5A, SALL4, SLC27A2, IL17D, TMC4, BAX, LHFPL3, GSTZ1, RSPH4A, KNDC1, DEFB1, BMP5, VCAM1, ARHGAP26, FCN1, EDN2, TCEAL2, MEIS1, NEK6, TNFRSF18, C7, RNF130, FOXF2, HCAR1, SERPINF1, RLN2, EMILIN2, HOXD13, STMN4, GAA, LIX1, SRPK3, PALMD, HOXC13, BEX1, ACSL1, PSTPIP2, KCNMB4, KLK7, HAPLN1, TRIM38, ATF3, TSPYL5, PDE4D, PSAT1, TTYH1, SP140, SLC10A4, SLC39A10, F13A1, CIMIP1, LDHB, NMU, RAB38, GALNT13, POU6F1, PEG10, BCAT1, UNC5A, AKR1B10, METTL24, RPL22L1, CHI3L1, IGF2BP1, SLC7A5, CTSE, CLDN2, RDH16, APOD, TUBB6, TMEM98, NQO1, CRMP1, FGB, ATP1B1, SIGIRR, IER3, C6, MAFB, FSIP1, SLFN11, TENT5A, PCP4L1, NPY, INPP1, ZDHHC8, PTPRN2, XPNPEP2, IGFBP3, DIPK1A, SAT1, TMEM47, IFI6, TOP1MT, RHOD, ARRDC2, IFT46, AMPH, FREM2, C3orf70, SMOC1, IL20RB, AGR3, SUSD3, FABP3, ETV1, VAT1L, BMP4, MAP2K6, LOXL4, FAM133A, MOCOS, LPXN, CEMIP2, AQP3, TENT5B, DAPL1, C4BPB, MSX1, PNMT, CEL, RBP7, TRABD2A, APOH, SERPINE2, VIM, EPB41L4B, NSUN7, TMEM200A, SLC35G2, ADAMTS16, SPP1, TENM4, CD8A, TTR, LYG1, HOXA9, ANXA3, PTGS1, CDX1, EIF5AL1, CLDN3, BCHE, GBP5, PDX1, PDZK1IP1, PLEK2, CYBA, SLC14A1, TBX3, SLC45A1, HPD, EFEMP1, KRT7, COL28A1, RGMA, TSPO, PRDX2, CADPS, RCOR2, GALNT14, CYS1, COL4A6, SERPIND1, MACROD2, SCGB2A1, ADSS1, HPDL, NQO2, OGDHL, PCSK9, FKBP10, PTGER4, ECM2, PCSK5, S100A10, ACADL, KIAA1549, TFF3, SLC34A2, SOCS6, TMEM151A, KCNJ16, RAPGEF4, RPS4Y1, TRPS1, SCGB1D2, ABCC8, LPAR6, PJA1, FAM131B, RGS2, TNFRSF11B, SST, HORMAD1, CEACAM5, FZD6, CST6, AQP11, GYPC, OCIAD2, GOLT1A, SULF2, APCDD1L, VXN, GJB3, OLIG2, PCK2, SOX1, YBX2, MME, RTN1, VWDE, DCBLD2, CEACAM1, KLF8, ZDHHC23, GPR37L1, KIRREL3, SFTPA2, NID1, HKDC1, FBP1, KIF26A, MAP7D2, LRRN1, SLC38A5, CLTB, GNMT, FKBP1A, RAB11FIP1, CFTR, SAA1, GLYATL2, MYC, UCHL1, TMEM184A, TMX4, CYP24A1, GAS7, CABYR, ACTR3C, PLAAT1, SYT8, IGF2BP2, SLC1A4, DUSP1, SPRR3, CLDN5, IL1R2, CDKN2A, GSTP1, FEZ1, ZYG11A, LAMA1, IFIT3, MMP7, PHLDB2, NRIP3, HAPLN2, BHLHE40, CRABP2

Column: pcbi.1007607.s008.xlsx-doxorubicin-Unnamed_0
Genes (790): SLFN11, KRT5, NDN, CLIC3, ROBO2, CSRP2, CCL8, IGFBP3, SP8, SPOCK1, P2RY12, BRF2, C6, NDP, RPL22L1, COL18A1, HSPA4L, TPSG1, PTPRM, MMP13, GJB2, GOLGA8A, GDF11, TICRR, HTRA3, DERL3, PANK1, HMOX1, OVGP1, MT1E, PSD3, SEZ6, PRSS21, BST2, CLDN2, SPMIP5, NEFH, GRPR, PLPP4, GCNT3, RAMP1, ANXA3, PYY, BMPR1B, PIGR, ID1, AKR1B10, B3GNT9, RNF130, AFAP1L2, CX3CR1, CHST4, PMP2, H1-2, SLC7A4, TNFRSF10C, FREM2, CPAP, ADAMTS1, FIBIN, TJP2, RORA, PLPP2, CYRIA, ODAM, ITGB6, SYCP2, DPT, ICAM3, NTN1, LOXL1, GPR68, HOXB2, CNN3, SMOC2, PTK7, FAM149A, SULT1B1, ERICH5, MUC5B, RAB34, PXDN, GLYATL2, MAGEA1, OBP2B, GPNMB, PCSK9, ST6GAL2, LY96, COL16A1, ADCY5, PTGER2, C12orf57, SYT1, DNER, BMP2, SCG5, ARL4D, DNAH5, FGL1, HSPA2, EPSTI1, PLA2G4F, KIF26B, OIP5, BIK, STRIP2, FOSL1, PHLDA3, FMOD, CFP, SGK1, FBP1, NID2, POMC, S100A11, AGR3, B3GLCT, GNGT1, SLC26A3, CCNE1, PPL, PRRX1, CYB5A, TCEA3, PBK, TUBA1A, GLDC, NAP1L2, COL1A2, S100A2, PRNP, NEURL1B, SLC35F1, SHISAL1, MUC4, ZEB1, CD2, MUC1, DPF1, MUC2, SPRR2A, THBD, RDH10, BCL2L15, DLGAP1, ALOX15, TESC, ADORA1, SDHAF3, CABCOCO1, TNS4, MORN5, HSD17B14, IL7R, TRIP6, CST4, WIF1, TMCC3, MT1G, GLIPR1, LARGE1, IGFL1, TMEM45B, COL6A3, MNX1, TACSTD2, PITX1, PPP1R3D, BANK1, STAMBPL1, MT3, PSD2, PIP4P2, TSPAN13, ALDH3B1, GABBR2, UST, CCDC152, ASNS, PTGS2, GBP2, PTPRD, XYLT1, CASQ1, DISP3, TEKT2, ARRDC4, TLCD3A, P3H2, TDRD7, EPHX1, CRISP3, HLA-DRA, MDFIC, PTGER4, FAM110B, SLC38A6, CLDN16, ZBTB7C, PCDHB10, HOXA2, GEM, GNAI1, SLC7A11, NINL, LRIF1, NPY, PHACTR3, C12orf56, ACSF2, CLPSL1, SHROOM3, KCNK1, DLL3, COL7A1, S100A4, CACNG4, HPD, GALNT15, NIM1K, VSIG1, ENPP2, TNFRSF18, ROS1, TENM2, RPL34, HPN, ERP27, PNCK, TRIM22, KCTD12, KBTBD12, TNFSF11, TPSAB1, CDH18, CAPN9, ZDHHC22, FRMD5, F3, STK32A, KRT19, ACKR4, FHOD3, CABP4, POU5F1, NPTX1, PLPP7, LRP3, NAPRT, DNAJC12, PDLIM4, RTP4, ADGRG6, SIRPA, MINPP1, CAPG, HLF, RETREG1, KRT13, HSD17B8, PLCE1, DKK4, CD27, ALCAM, CD200, SLC35F3, LARP6, SCD, FST, DUSP5, PLS3, SMOC1, PIEZO2, VAMP5, VCAN, HPCA, MOB3B, CPA3, ALDH3A1, RASL10A, WASF3, C6orf141, KCNK15, CARD11, NEURL1, KIF5A, POU2AF3, CAMP, MGAT5B, SMOX, ATP13A4, SSTR1, SPEF1, NTNG2, LPL, HMGA2, PABPC1L, NT5E, RFX5, SOWAHA, HTR2B, MTARC1, PLVAP, WNT7A, PITPNM3, PLS1, CDKN2A, PRICKLE1, ARL9, MGST1, SKAP2, CENPV, IFI6, AOC3, HBQ1, EDN1, SALL4, KCNN4, KCNMB1, SEMA3B, AKAP6, GC, GYPC, TNFAIP3, LAMA1, TSPAN8, CENPU, PLA2G10, PLIN2, FAM133A, FOCAD, LRMDA, OCA2, CD44, NLRP1, HBB, PCOLCE2, FOLR1, CYP39A1, JAZF1, KRT7, A2ML1, GTSF1, CPLX2, PREX1, PRSS1, GULP1, AOC1, PRAME, TNFSF10, TSPAN5, ADHFE1, PDPN, MACIR, MMP11, PDLIM1, KIF5C, KLK12, PADI3, RPP25, ADGRA1, ASPA, CTSC, SLC1A2, SIM2, SHISA4, GSDME, STEAP4, PPP2R2C, GSTA2, FGD6, TMCC2, OPCML, STRA6, WNT2, HPGD, CEACAM1, TWIST1, SERPINA6, TSPAN11, FAM3D, SCUBE3, BSPRY, GRAMD2B, SAMD9, CD14, DMRT2, HAPLN1, PLK2, CXCL17, SYT4, C3, NR0B1, CAV2, FAM20C, NAV3, EEF1A2, H3C4, CXCR6, RPS4Y1, TANC2, PNMA2, OLIG1, TMEFF2, HHLA2, PTGFR, CPE, UGT2B15, ACTA2, FBXL16, PTPRN, FCMR, VEPH1, MGMT, CRLF1, CTSH, DDIT4L, SOX8, ABI3BP, RNF128, NGF, GAL, ZMYND12, KRT15, ID4, SAMD5, TK1, CCL26, OLIG2, SLC10A4, H1-0, ANGPT2, MRPS26, CLIP4, CPPED1, KCNAB1, GRIA4, DSP, COX7A1, PLA2G2A, ME1, PCSK1N, PACSIN1, RASIP1, CNTN3, PCSK5, C4BPB, CD96, HHEX, SLC6A17, SLC25A18, OASL, CXCR4, FBXO32, PDIA3, APLP1, NECTIN3, HGD, TIMP1, SYNDIG1, ALDH1A1, MYOM2, ITGBL1, NRCAM, SYTL2, BRI3, SNX10, GCNT2, ERRFI1, COL4A6, SLC6A11, EOMES, DIO1, AQP4, TAC1, CCR4, ILDR2, AGTR1, MOXD1, FABP6, IGF2BP2, SACK1F, CADM3, ERBB3, TRIB3, SLC22A3, MAP1A, PDIA5, RGS10, ZNF404, PLAAT1, SLC45A3, KCP, CHMP4C, XDH, B3GAT1, CCL13, NME3, TUBA4A, PPARG, GINS4, SYT7, SFTPB, HSPA1B, CEP15, TUSC3, FAM180A, NNAT, GGT6, F10, TFF3, SST, NRN1, SERPINA1, COL3A1, PTGER1, LRRN1, TTR, SNCG, FERMT3, SFXN1, ST3GAL6, COL17A1, MAGED1, LRRC32, SLC35E3, ZNF649, NELL2, PI3, ASS1, ABCB1, SFRP5, APBB2, REN, F2RL1, RFFL, FAM171B, ATP11C, COL10A1, KRTDAP, IDO1, SFRP1, CALB2, BNIP5, ULBP2, AOX1, ADGRF5, PLPP3, IFI27, CKMT2, FZD1, KIF1A, FGFR3, JUP, RBPMS2, SERPINB6, GIMAP2, ATAD3C, UBE2E3, DPYD, CHCHD7, FOXC1, KRTCAP3, CCNA1, SELENOM, SDR16C5, ATF5, FIBCD1, HOXA9, COL4A5, IRX4, GREM1, SEMA5A, LIAT1, BCHE, S100P, PIP, GXYLT2, DPP4, DUSP26, SLC35G2, CA8, SLC1A3, CD8B, FGF1, ZYG11A, PYGL, AGR2, CADPS2, QPCT, OLFML3, ALDH5A1, LMO2, SDC2, GKAP1, CST5, MMP1, ADH1C, GABRA3, GASK1A, HIVEP3, TRAM2, RERG, EPHA1, HTRA1, SERPINB5, SLC38A11, MKRN3, PABPC4L, MAGEA4, CEACAM5, MUC6, NANOS1, MAN1A1, TDRD10, HMGN5, RGN, ARHGAP24, ANO1, ADM, MAOB, ABCC4, PCDHB5, METTL27, CTTNBP2, CLDN4, ZC2HC1A, ZNF486, NMU, GBP5, SEMA4A, IER5L, HHIP, CHGA, SLC12A2, FLRT3, TNNI3, DDIT4, ZNF83, C9orf40, TFF1, BBOX1, C7, MID1IP1, IL24, BCL2A1, COMP, LMX1B, ADGRF1, MMP19, AZGP1, SFTPA1, COL9A3, SIX3, SCG2, GSTP1, TMEM121B, NTS, ADTRP, VSIG2, NAALADL2, GUCY1B1, TM4SF1, APLN, PLA2G1B, PRKG2, NTRK2, AQP5, CTSE, ID2, UBE2E2, DAPL1, REC8, CST6, CHI3L1, IQSEC3, GGT5, SULF2, GABRE, CCDC92, ST6GALNAC2, PLA2G5, E2F5, CXXC5, CSAG1, IL1B, FAM169A, DYDC2, RASGEF1A, LPAR3, ADGRB1, CA14, SPRR2D, TNFSF4, ITGA11, CEP295, KDELR3, SEZ6L, PRR15, PYCARD, NEFM, DHRS7, GLB1L2, CD55, RERGL, C1QL1, LRP2, MYT1, CHST6, GBP6, VTCN1, FAM20A, ASPHD1, PNMT, TSPAN1, PLEKHM1, GPR171, TENM4, BTC, TMIE, SLC16A8, CYP27C1, TSPYL5, GATD3, TUBB6, HOXC13, TBX10, NIPSNAP3A, DCLK1, GPM6A, AADAC, COL14A1, CCDC160, LRRC17, NME4, GLCE, ZNF331, AKNA, BEX4, ENHO, FN1, TMPRSS11E, GATA2, PAQR8, SUSD3, KANK1, PSAT1, SLC22A17, MICU3, APOBEC3B, PKP3, IGLL5, CDC37L1, SFTPA2, MYEF2, BMX, CALML5, SLIT2, MYH7, ANXA10, DYNLRB2, GPR87, PID1, PLEKHO1, ATP8A2, ANGPTL4, CCDC184, IGDCC4, KHDRBS3, FAIM2, STOM, FGB, ENTPD3, PLAU, NUP62CL, SFRP2, PLAA, PRXL2A, EGFLAM, ONECUT2, GALNT7, SDK2, CRYAB, ARHGAP18, ASAP3, CLU, GSC, MPEG1, VNN1
